Paper: PMC13791305
Gene lists read by software from the paper's tables and supplementary files (Rummagene). Names were converted to human gene symbols, whatever the organism studied; row order is not kept.

Column: TAN-108-e71098-s002.docx-2-Locus
Genes (5): HLA-A HLA-B HLA-C HLA-DPB1 HLA-DRB1
